Paper: PMC5960154
Source: Rummagene, which extracts columns of genes from supplementary tables. Genes are given as human symbols even where the study used another organism, and not in the table's order.

Column: 12863_2018_617_MOESM1_ESM.xlsx-Sheet_1-Supplementary_Table_S1
Caption: and uses TL data calculated from whole genome sequencing (WGS) and gene expression data (stdata_20**1**)  The table lists the 1022 genes identified in the pan-cancer analyis described in the context of Fig. 4. These genes have either significant changes of gene expression in tumor over normal cells (p-value < 0.01, log2 ratio below − 0.782 or above 0.852) or an (anti-) correlation of gene expression and telomere length ratios (p-value < 0.01, Rho below − 0. 295 or above 0.186). In addition, TM information is given for those genes that were present in the TelNet database. (XLSX 152 kb)
Genes (986): CRYAB, PPP1R12B, PDGFRA, GPR146, TK1, DSCC1, IL6R, RCSD1, CYBRD1, LMNB1, ERN1, SCPEP1, ASB2, TOP2A, ADCY4, CPM, PADI2, ORC6, BICDL1, CTSF, TCF7L1, SPRY2, SNRPN, SPHK1, SLC8A1, RIMS3, PLAU, PARPBP, TLCD1, PAQR8, CAND2, TMEM184A, STBD1, PSD, VCAN, CCDC34, DBP, CFAP251, PDLIM3, BRCA1, HPRT1, MRC1, FANCD2, NPR2, JCHAIN, BDKRB2, VIPR1, SOCS2, FNDC5, OLFML2B, KIT, SELENOM, AHNAK, ORC1, SNED1, NFASC, ASF1B, UCK2, KIF4A, MRPS30, ABCA5, CKAP2, SYNPO, RAD51AP1, AQP3, PAQR4, ACAA2, MAPK10, TIMP3, EGR2, MAN1C1, ABHD6, NCAPG2, PTPN21, HSPA12B, FOXO1, DBNDD1, FBLN1, ITGA11, GPT, SELENBP1, SLIT3, ABI3BP, NFE2L3, FGL2, PDE5A, COL1A2, GFRA2, GIMAP6, TGFBI, RAB37, PNPLA4, AVPI1, ST6GALNAC6, FRZB, TPX2, ID4, VWA5A, MTHFD1L, WASF3, MCTP2, EFCC1, MTHFR, SRCIN1, ATP6AP2, DDX11, CHAF1A, CCN1, CD160, DEPTOR, APOLD1, JUN, TESMIN, BOP1, DDX39A, YDJC, BMP2, HES4, MKI67, FAM149A, C1QTNF6, ITGA7, THAP1, MT1X, TTYH3, CTBP2, KIF20A, SEMA6A, AKR1C2, POC1A, WAPL, GNAL, MRGBP, RAPGEF3, HMGB3, ARHGEF26, FOXP3, MFAP4, IPCEF1, LYRM9, CENPN, SEZ6L2, PRKCB, NUDT7, ATP8A1, BEX3, DTL, CNRIP1, IL4I1, KANK1, SVEP1, SOBP, ENPP4, TNFSF12, PBX1, ZNF671, ANGPT1, COL1A1, TENT5C, CCDC3, IL34, LDHD, TOX, IGFBP6, PNPLA7, CPED1, PLCL2, CENPF, CDC7, PRKCE, ADAMTS7, PAPSS2, RFC4, NR3C1, RTN4R, FBLN5, HOXB7, CD34, SERINC2, EME1, TAGLN, LIMCH1, TENT5B, SIM2, SLC25A4, PHACTR2, CCM2L, UBL3, PPM1K, TRIM59, GPD1L, STEAP4, KPNA2, COL3A1, GTSE1, ADGRL2, FAAP20, RDH5, ADAM12, ABCB1, MYOM1, GAS7, AGRN, WDR62, KIF2C, PTK7, CLU, CDC20, RNASEH2C, FABP3, PRKAR2B, A2M, ZNF367, CBX8, ITM2A, SMOC2, WFDC1, CDCA5, HSPB8, TLCD4, NTRK2, CDKN1C, TLR4, ARHGAP8, NME1, CENPL, IL33, GPX3, GNA14, GADD45B, PYCR1, BEX4, LPIN1, EPAS1, SPARCL1, PLCE1, ENC1, STMN1, FOXD2, IQGAP3, CBX2, LRRN2, SH3BP5, PAFAH1B3, JAML, HSPA2, BUB1B, APLN, PHYH, SCUBE2, FANCA, PMAIP1, SEMA3B, ROBO4, GIMAP7, NPR1, BEND7, RAMP2, NR2F1, RECQL4, RAI2, NCAPH, FLVCR1, USHBP1, PECAM1, RACGAP1, FAM124A, PRELP, COL14A1, AMT, CKS1B, TMT1A, EFNA5, FZD7, PRX, LONRF3, ZSCAN18, CITED2, EBF1, SLC35F2, PDLIM2, NAALADL1, GPRASP2, CHEK1, MDFI, KIF26A, ANKRD29, TEK, CDK5R1, SLCO2A1, MEIS2, ADRB2, TXNIP, GIPC2, GGCT, ZWILCH, EPHB2, KLF4, BST1, HYAL1, PRC1, LRP8, ALDH2, JAM3, SOX12, ENPP2, PEAR1, CDCP1, PCDHB4, RND1, CAB39L, CCNF, IL6ST, GRK5, BLM, CC2D2A, POSTN, MIF, KCNK5, MATN2, TAL1, FYCO1, TSC22D3, SPINT2, SOX4, MT1E, MEIS1, JDP2, LAMA2, GIMAP1, TRIP13, EPM2A, ADAMTSL1, KIF11, CLEC1A, GINS2, TMEM37, BICD1, PAMR1, DUSP1, LPL, ARHGAP17, CCNE1, SACK1H, TNFRSF6B, MAOB, BUB1, VKORC1, HPGD, CDKN3, FCGBP, SEMA5A, EPHB3, COL8A1, PRDM16, FOLR2, ABLIM1, WLS, GPBAR1, SLC60A1, TUBB3, ACADSB, TPPP3, RHOJ, CCNB1, SULT1A1, FAT4, CLEC14A, PTGER2, SGK1, TIMELESS, HAAO, GLIPR2, LYNX1, SLC20A2, SUB1, KRT18, TNS1, HNMT, CLEC3B, CDON, ECHDC2, NDN, AIF1L, PARM1, PODN, IFT172, SOX17, MSRB3, CYS1, CACNA2D2, BTG2, TMOD1, FRY, ARL4D, FANCI, CFD, SAMD4A, SLC7A5, CSRP1, FERMT2, PITPNM3, ATOX1, SPP1, KIF17, CENPH, MPZ, ITPR1, PGM5, NR4A3, KLHL13, LAGE3, RASGRP2, DENND2A, SH3BGRL2, ZNF469, EMP1, EZH2, RAMP3, RAPGEF5, CAVIN2, FAM110D, COL5A2, CAV1, ANKDD1A, SH2D2A, ABLIM3, TRPM2, TMEM132A, ZBTB47, KIF23, PIK3R1, MT2A, CDH24, MAD2L1, ASMTL, TNS2, TSPYL5, TRIB3, BMP8A, CTNNA1, PDIA4, SBSPON, FAXDC2, FOXO4, TYMP, RHOB, DTX1, LINGO1, CXCL12, THSD4, NOSTRIN, TMEM158, CCDC69, PHLDA2, STX3, KBTBD11, SLC25A25, CD302, RGCC, SHCBP1, SUMO3, PDK3, CEP126, MCM2, LPAR2, NEGR1, ADIRF, CDIP1, GATA3, PER1, FLNC, SULF1, FJX1, APBA2, LDOC1, BRCA2, CHEK2, SERPING1, SYNPO2, CDT1, ARHGAP11A, LMOD1, ZNF853, CLYBL, PABPC1L, GIMAP5, FBLN2, P3H1, PLK1, CIT, TYMS, MYH11, MPP2, SYNGR1, SLC52A2, DGKD, NDUFS6, ERCC5, MRPS6, MC1R, BNC2, CPQ, FBXO41, EFEMP1, ZWINT, HSPB6, ROBO3, GABARAPL1, TMEM88, TSPAN11, MARCKSL1, OAS3, SLC9A7, SCN4B, CDK1, KLRK1, KIFC2, H2BC12, PPP1R14A, CLCF1, RNASE1, RBPMS, STX1A, SHMT2, CELF2, PPP1R14B, BDP1, KALRN, SORBS1, IQGAP2, KCNMB1, RBP1, SRPX, RILP, RPL36A, CD69, NUP210, RCAN1, CCNA2, WIPF2, PTPRB, MGAT3, RECK, KLF9, GSTM3, CEP72, AURKA, CLDN1, PAIP2B, CHAF1B, TIPE3, ALDH1A1, SPAG5, PLPP2, FOSB, ACSF2, TLE2, MOCS1, RRAD, TEF, CDCA8, MMP11, PLLP, SELENOP, CRY2, MGP, ALDH6A1, DPYD, SORBS2, MCM7, ITGA9, FOS, SYT15, LRFN4, MAD2L2, LMO2, SERPINH1, SEMA6D, P2RY6, PTGES, EFHD1, GPAT3, KCTD12, ATOH8, APOD, TICRR, PACC1, GIMAP4, FHL1, INO80D, PXDN, KIF26B, CENPW, PPP1R16B, HMGA1, GKAP1, IRAG1, SERPINE1, LMNB2, KDELR3, ARHGAP39, PPARG, NFIA, MELTF, ADAM8, SLC25A20, PRPS2, NYNRIN, KNTC1, SNCA, SPTLC3, CCL2, NDRG2, GALNT6, CBX7, ARHGEF6, PCCA, CPXM2, KLF6, RIPOR2, PPM1D, IL11RA, CELSR1, MAOA, CCNQ, CTHRC1, EVA1C, ZBTB7C, STC2, AKR1C1, PTGER4, AUNIP, HSPB2, EYA2, PPAT, JMJD1C, ALAD, CARD14, KCNMA1, ANXA6, MMP28, OSBPL1A, PALM2AKAP2, OLFM1, E2F1, CXCL10, LGI4, FOXF1, MDK, ECT2, PLAUR, MGLL, RCAN2, LRRC8E, NACAD, GNAO1, S1PR1, KMT2E, PDZRN3, ST14, CLDN5, EDNRB, LOXL4, UBE2T, PTGER3, FZD4, SLC7A11, EPHX1, TSEN34, TACSTD2, FXYD6, EFNA4, OLFML1, DNMT3B, ATF3, CPVL, CKB, LPAR1, MTURN, SCARA3, LSM10, CX3CL1, P3H4, EGR3, FSCN1, MRPL34, CH25H, CHRNA5, THBS2, FEN1, H4C8, RNASEH2A, CHPF, TGFBR2, APBB1, MPP7, NSG1, BBC3, IRAG2, N4BP2L1, ARHGAP31, PDE2A, TPM2, ISOC2, ZNF331, MAN1A1, MRGPRF, SYBU, ATP11A, SEC14L2, SACK1D, CXCL9, ZNF423, FOXN3, VSIG4, VSTM4, H2AX, PALM, SLC12A8, LIN7B, MAGI2, GSN, TACC1, SELP, JPH2, RNASE4, GRIN2D, ADGRD1, RASD1, GYPC, ACADM, CACHD1, TIMP1, STIL, SMOX, IFI6, KIFC1, CPAMD8, ZP3, RAD51, SNCG, NTN1, CENPU, EIF4EBP1, NGFR, CTF1, SPNS2, EPHX2, ADAMTSL4, GPRIN1, PTTG1, EIF4E3, S100A11, DGCR6L, FOXM1, TMEM47, KCNJ12, LIMK1, RRM2, ETFDH, PODXL2, PLIN4, PMP22, VGLL3, KIF24, TSPAN7, PRICKLE2, CAVIN1, TMTC1, ZFTRAF1, H2BC5, PGAP4, CAPN3, TNXB, CNN1, RGS5, AOC3, ACVRL1, RND3, TAMALIN, FGD5, FAM107A, TACC3, PSRC1, GINS4, ANK2, ACTA2, F8, SAPCD2, PELI2, ZCCHC24, MACROD2, CCDC80, BAZ1A, CRYBG3, ACSL1, LIMS2, MAGI1, GIMAP8, IER5L, SLC25A34, RGS2, EMC9, DLC1, SSPN, WSCD1, LHFPL6, MYLK, CDCA7, KLHDC1, ARHGEF39, H2AC18, H4C14, TP53INP2, DCN, ANKRD13B, TUBA1C, SPATA18, MSRA, PLAGL1, DNALI1, SLC2A4, ZNF662, CKS2, GCOM1, GSTM2, CD209, FMO5, THSD7A, PDE7B, EGR1, PRUNE2, MMRN2, RCC2, STX11, MMP14, TRAIP, BMP6, TM2D2, NETO2, SLC1A1, GPER1, MRAS, CELSR3, ZEB2, CSRNP1, INMT, NRN1, COL5A1, FAM13A, LEF1, LIPE, NR4A2, RASL12, MTHFD2, ACADS, RMI2, MTRF1L, TIMMDC1, MPC1, KLHDC7B, ECHDC3, EXO1, DAAM2, ST6GALNAC3, RASL11A, UBXN10, TLR3, SLC24A3, FCHO1, TPPP, EPB41L3, ARHGEF15, NCALD, ESAM, GNG11, MCM4, RARRES2, COX7A1, PER3, MYO19, CACNA1H, CFH, TPP2, FKBP10, BGN, ARHGAP6, CDC6, LAMC2, MYCT1, F13A1, PYCR3, AQP1, ITIH5, PLPP3, USP2, MED24, KANK3, CFP, ACOX2, SMARCD3, FILIP1, MYL9, BOC, EPHB6, ATAD2, NR4A1, GNG2, TONSL, CDH5, SLC46A3, SAMD5, CPEB3, SETBP1, FCRLB, ARHGAP10, XRCC2, DACT3, CAT, CGNL1, ACACB, DBF4, GNG7, CDC25A, ADAMTS1, MAP3K8, ANG, CDCA4, ARHGEF37, SYNM, SATB1, DCPS, PMEPA1, ARMCX1, RGMA, NTN4, SLC2A1, GINS1, CYP2U1, PHYHD1, LOXL2, BDH2, CD276, PID1, TSPAN12, TJP1, KANK2, TNFRSF12A, RASIP1, CYYR1, CASP8, G0S2, NUSAP1, CDH23, SBK1, GPAM, CLIC5, PDE1B, GIGYF2, FN1, MED10, TMEM170B, ALPL, APOC1, LSR, PDK4, LTBP4, ACAT1, PGAM2, ARRB1, ZFP36, COL12A1, EFNA3, BCL7C, KLF2, ECE2, ARHGAP44, DIS3L2, CD79B, GATM, DTNA, SOD3, PTGS1, MEX3A, CYP27A1

Column: 12863_2018_617_MOESM1_ESM.xlsx-Sheet1-To
Genes (952): PXDN, KANK2, DPYD, TRIB3, CAVIN2, F13A1, AVPI1, PLPP2, ARHGAP8, PHACTR2, CIT, KIF11, DUSP1, CDCA4, ZNF662, KCNMA1, KNTC1, ANG, FOS, MAOA, BEND7, KALRN, PTPRB, GLIPR2, ECHDC2, GPR146, CHAF1A, GNAL, CYYR1, EFNA3, C3orf18, CDK1, CCL2, CDCA5, MAN1A1, UBE2T, HMGA1, RGS2, SRCIN1, DEPTOR, FYCO1, ANKDD1A, CNRIP1, CRY2, INMT, RAI2, MAD2L1, RRM2, GIMAP5, LIMCH1, ACAA2, PLK1, TM2D2, TNS2, CDIP1, PDGFRA, MAD2L2, MTHFR, FZD4, AKR1C2, BDKRB2, CFD, CCDC69, MTRF1L, PSD, NME1, TTYH3, CELF2, SLC25A20, ARHGEF6, CXCL10, APOD, SCUBE2, CENPU, JUN, RTN4R, TLR3, TGFBI, ADRB2, CHAF1B, VSIG4, PIK3R1, CCNF, FOXO1, GPBAR1, NR2F1, UCK2, COL8A1, PAFAH1B3, PALM2AKAP2, PMP22, FLVCR1, TUBA1C, G0S2, ANK2, TESMIN, NUDT7, MARCKSL1, CCDC3, RGS5, C1QTNF6, BEX3, ADAMTSL4, KIFC2, FBXO41, CD79B, CD276, RPL36A, PRICKLE2, CDH5, PALM, ARMCX1, PDE7B, IRAG1, LPIN1, LIMK1, SOX17, BDH2, PTPN21, VIPR1, MAGI1, KLHDC1, FOSB, CKB, ANKRD13B, TLE2, AHNAK, LRRN2, AKAP19, THBS2, CFP, BCL7C, EDNRB, FOXN3, NR4A1, SULT1A1, MAP3K8, ARHGEF37, KIF4A, CDC7, RBPMS, CDT1, BUB1B, ARHGEF26, MEX3A, SLC46A3, SLC1A1, SLC25A25, GIMAP1, TMT1A, KIF23, MYOM1, SLC35F2, SLC60A1, SVEP1, CLCF1, MTURN, PELI2, LIMS2, NUSAP1, KCNJ12, PER3, PTGS1, TENT5B, JAM3, TMEM47, POC1A, RASGRP2, GPT, SAMD4A, TGFBR2, TACC1, GNG11, FILIP1, COL1A1, VSTM4, MAPK10, GNG2, SBSPON, E2F1, ZP3, FAM110D, MAOB, LMNB1, NEGR1, ATAD2, TACSTD2, KLRK1, BLM, GABARAPL1, WAPL, CSRP1, LYNX1, CPM, RAD51, CPQ, KMT2E, ZBTB7C, IER5L, GPD1L, ZNF469, BICD1, ABLIM1, TYMS, LAMA2, CKS2, IL33, IGFBP6, PRKCB, SMOC2, APBB1, TPPP, C1orf115, PODXL2, LINGO1, GINS1, CLEC1A, BNC2, HPGD, ACACB, IL6R, ZNF423, NOSTRIN, EMP1, ZNF331, IL4I1, SELENBP1, CAPN3, C14orf132, DBF4, EGR1, TSEN34, FAT4, GSTM2, ACADS, GINS2, TACC3, FOXD2, ADAM8, DTNA, TRAIP, BST1, SATB1, HYAL1, DBNDD1, BICDL1, WIPF2, FOXF1, SPNS2, RAPGEF3, IPCEF1, ALDH6A1, SSPN, AUNIP, KIF24, ROBO3, PDLIM2, YDJC, MYO19, PID1, VCAN, SLC25A34, ST6GALNAC6, TMOD1, PNPLA4, PLPP3, EYA2, RBP1, WLS, MYLK, GSN, PLCL2, IQGAP3, KIT, STEAP4, JDP2, PPP1R14B, MPP7, PAMR1, GPER1, ADGRD1, LEF1, GYPC, TIMELESS, PMAIP1, JCHAIN, COL14A1, RIMS3, FAM124A, FGL2, KIFC1, ID4, CBX7, SIM2, MED24, NCAPG2, S100A11, RASD1, TEF, CD302, GNA14, PGAP4, RIPOR2, SLC25A4, CCNE1, PDK3, ARHGAP31, CHEK1, CDC20, CRYAB, PDLIM3, NFIA, RAMP2, DSCC1, TPX2, ADAMTSL1, NDN, SERPINE1, MIF, DBP, F8, ARL4D, H2AX, FABP3, TAL1, ATP6AP2, KCNK5, CLEC14A, DGCR6L, KANK1, GCOM1, ARHGAP44, KANK3, EZH2, ADAM12, PAPSS2, MSRB3, AKR1C1, GPRIN1, FCGBP, RASL11A, FAAP20, DENND2A, CFH, RAMP3, MAN1C1, CKAP2, ATP8A1, RASL12, FERMT2, EIF4E3, ESAM, EXO1, GPX3, SEMA6D, GTSE1, ARHGEF39, BBC3, ARHGAP10, PARPBP, CCM2L, TNFSF12, ALAD, ACAT1, IFI6, LDOC1, KLF9, HOXB7, GRK5, A2M, PLLP, BAZ1A, HMGB3, CCNA2, MGP, CDCA8, MFAP4, LPL, PTTG1, S1PR1, SPARCL1, LRFN4, GSTM3, TP53INP2, RACGAP1, ASB2, SHCBP1, MGLL, LHFPL6, SELENOM, EPHB2, PPM1D, CBX2, PGM5, TIPE3, KCNMB1, THAP1, RASIP1, CLEC3B, PCCA, FAM13A, NCAPH, NAALADL1, MMP11, ACSL1, FANCI, PRX, MCM4, FGD5, RNASE1, PDZRN3, EGR2, TNFRSF12A, SEZ6L2, CITED2, RECK, OLFM1, LIN7B, CLYBL, ARHGAP6, SEMA6A, ITM2A, CLU, PRUNE2, MEIS2, ITIH5, WASF3, CYBRD1, SETBP1, SYNGR1, AQP1, RHOB, SYBU, DIPK2B, KPNA2, RND3, NETO2, TSPAN7, MELTF, RGMA, MPC1, PACC1, KLF6, FHL1, CTF1, IQGAP2, GIMAP8, TNXB, ARHGEF15, PAQR4, INO80D, KIF17, CHPF, FBLN2, PDK4, TNS1, CEP72, GIMAP4, ASF1B, GATA3, RDH5, ABI3BP, TRIP13, CC2D2A, GPAM, ERN1, ACOX2, STX3, SERPING1, BGN, ACVRL1, FOLR2, GPAT3, CKS1B, PPP1R12B, SPATA18, CEP126, N4BP2L1, ZBTB47, IRAG2, GINS4, MMP14, LPAR2, CPAMD8, TIMP1, NR3C1, JPH2, ZWILCH, SMARCD3, CLIC5, OAS3, CD209, CDKN1C, CHRNA5, FRZB, ENPP2, CTHRC1, STMN1, NSG1, HSPB2, PLAU, MYH11, COL1A2, EVA1C, RMI2, PCDHB4, PGAM2, DAAM2, TICRR, HES4, DCPS, KLHL13, KBTBD11, ARHGAP39, MPP2, AURKA, SHMT2, RNASEH2A, IL34, DNMT3B, STIL, FOXO4, RHOJ, ECHDC3, THSD4, MDFI, PYCR3, FOXP3, CTNNA1, MCM7, EPHB6, MDK, CD69, TYMP, TJP1, FMO5, EFNA5, ATF3, CDCP1, WSCD1, PABPC1L, MTHFD1L, KRT18, ERCC5, RARRES2, RFC4, AIF1L, RAPGEF5, SUB1, CX3CL1, GIMAP6, RNASE4, CACNA2D2, LOXL4, TSPAN12, SPRY2, C16orf86, ENC1, KCTD12, BMP8A, RRAD, ACSF2, SERPINH1, SLC20A2, TOP2A, GFRA2, PPP1R14A, SOX12, GAS7, PRKCE, CENPW, FEN1, PAIP2B, LMNB2, FBLN5, PARM1, IFT172, SGK1, SLC8A1, PLAGL1, HSPA2, TCF7L1, KDELR3, LRRC8E, CGNL1, SNCG, CLDN1, CPED1, BEX4, BMP2, ZNF367, PYCR1, LAMC2, NR4A2, MYCT1, BUB1, STC2, ZWINT, FXYD6, NTN1, RAB37, VGLL3, PECAM1, MC1R, CENPF, DDX11, LRP8, PRKAR2B, PHLDA2, LSR, PRDM16, ARHGAP11A, PTGER4, FNDC5, MRGPRF, ZFP36, CCDC80, ACADSB, SCPEP1, FSCN1, ADCY4, SOCS2, ZCCHC24, CAB39L, FAXDC2, CDC6, ORC6, ABHD6, CDKN3, MEIS1, EME1, DACT3, MCM2, CXCL9, KIF26A, PLIN4, PLCE1, LOXL2, SEC14L2, SOD3, COL3A1, HSPB8, TONSL, TUBB3, ORC1, PPAT, TNFRSF6B, SAPCD2, ANGPT1, ITGA11, USP2, MRAS, SRPX, NTN4, LMOD1, SERINC2, NUP210, NGFR, CACHD1, GIGYF2, CFAP251, ECT2, AQP3, CCN1, CCDC9B, WDR62, RCSD1, CPXM2, CNN1, MRGBP, ATOH8, PBX1, TAMALIN, HNMT, CAT, COL5A1, PTGER2, PMEPA1, ACTA2, SLC7A11, MACROD2, ALDH1A1, BOC, PER1, P2RY6, ITGA9, EPHB3, RCC2, PPP1R16B, HPRT1, NFASC, SELENOP, SPINT2, ARHGAP17, NYNRIN, ABLIM3, SCN4B, TK1, SLC2A4, PPM1K, PDE2A, FZD7, RND1, TMEM88, GNG7, TLCD1, FANCD2, GRIN2D, MED10, GIPC2, NPR2, DTL, VWA5A, POSTN, MPZ, UBL3, BMP6, SCARA3, COL5A2, EFHD1, EPHX2, SH2D2A, CDON, PLAUR, CCNQ, PRELP, SLC24A3, ISOC2, NR4A3, ARRB1, CDH23, CHEK2, TIMMDC1, SLCO2A1, PHYH, MATN2, FKBP10, DTX1, LGI4, DNALI1, CENPH, TSPYL5, PAQR8, JAML, SELP, MOCS1, FRY, MAGI2, FANCA, CAV1, PHYHD1, TMEM158, GALNT6, SLC9A7, HSPA12B, ITPR1, EPM2A, RCAN1, GKAP1, CAND2, PPARG, LIPE, TPM2, RGCC, CTSF, RCAN2, TMTC1, SMOX, TXNIP, CELSR1, NDRG2, SORBS2, CDC25A, EMC9, MT2A, ZEB2, SPHK1, PTGES, PRC1, NACAD, SACK1D, APBA2, EGR3, UBXN10, ADIRF, CLDN5, CARD14, SYNPO, EIF4EBP1, TEK, ADAMTS7, LYRM9, GNAO1, GIMAP7, COL12A1, HSPB6, LONRF3, CPVL, SEMA5A, MRPL34, SLC2A1, MT1E, CD34, FCRLB, TLCD4, CDK5R1, EPHX1, LTBP4, ABCA5, TOX, GADD45B, ATP11A, GATM, RECQL4, MKI67, EBF1, FCHO1, MMRN2, PRPS2, BDP1, EFEMP1, PDIA4, RAD51AP1, GPRASP2, CYP27A1, SH3BGRL2, ZNF853, TSPAN11, LSM10, CACNA1H, CTBP2, PSRC1, LPAR1, XRCC2, SYNM, DGKD, SBK1, SH3BP5, SYNPO2, P3H4, FBLN1, SPAG5, TIMP3, ADGRL2, PNPLA7, MT1X, CENPL, H2BC5, TAGLN, CAVIN1, KIF20A, GGCT, BRCA1, MYL9, KIF26B, SULF1, EPOP, NTRK2, KIF2C, CH25H, SLIT3, LDHD, TPP2, THSD7A, CSRNP1, SYT15, PITPNM3, EFNA4, DIS3L2, SOX4, KLF2, TPPP3, CCNB1, NRN1, TRPM2, EPAS1, TLR4, ZSCAN18, MGAT3, ALPL, SPTLC3, CD160, TMEM37, FOXM1, ALDH2, PEAR1, ATOX1, TMEM184A, CDCA7, CBX8, CRYBG3, ETFDH, HAAO, ECE2, FN1, DCN, MCTP2, WFDC1, ABCB1, SLC7A5, ZFTRAF1, KLHDC7B, ST14, SEMA3B, AMT, ST6GALNAC3, STBD1, PODN, BOP1, PADI2, MRC1, P3H1, CCDC34, CENPN, APOLD1, OSBPL1A, AGRN, ACADM, ANKRD29, TENT5C, SPP1, STX11, ANXA6, TSC22D3, KLF4, SAMD5, FLNC, ROBO4, NPR1, DLC1, NCALD, ENPP4, ZNF671, SOBP, JMJD1C, MRPS30, EPB41L3, PDE5A, SLC52A2, AOC3, MSRA, LMO2, DDX39A, NDUFS6, OLFML2B, FAM107A, PTK7, BTG2, USHBP1, CXCL12, SNRPN, ASMTL
